Paper: PMC11374913
Source: Rummagene, which extracts columns of genes from supplementary tables. Genes are given as human symbols even where the study used another organism, and not in the table's order.

Column: 253_2024_13292_MOESM1_ESM.pdf-2-Gene
Genes (6): AQP3, ELN, FBN1, HAS3, IL6, TSLP
